Paper: PMC10858868
Gene lists read by software from the paper's tables and supplementary files (Rummagene). Names were converted to human gene symbols, whatever the organism studied; row order is not kept.

Column: 41467_2024_45684_MOESM1_ESM.pdf-1-S1M0U41
Genes (9): CLASRP RBM14 ESS2 RSRC1 NONO HNRNPK SART3 SRRM2 DDX1

Column: 41467_2024_45684_MOESM1_ESM.pdf-1-DDX41
Genes (9): DHX9 SART1 PLRG1 SNRPD3 ECD SRSF6 IWS1 SYF2 DDX17

Column: 41467_2024_45684_MOESM1_ESM.pdf-1-RBMX
Genes (7): SAP18 SNRPG ACIN1 TRA2B RTRAF IK USP39

Column: 41467_2024_45684_MOESM1_ESM.pdf-1-SF3B1
Genes (7): SNRPA1 PRDX6 HNRNPH1 PRMT5 SF3A3 SFPQ SNRPD1

Column: 41467_2024_45684_MOESM1_ESM.pdf-1-PSIP1
Genes (7): BUD31 EIF4A3 YJU2B PPIE SRSF4 DDX5 NPM1
